Paper: PMC8716227
Source: Rummagene, which extracts columns of genes from supplementary tables. Genes are given as human symbols even where the study used another organism, and not in the table's order.

Column: ECAM2021-5704578.nxml--Gene_symbol
Caption: MAPK1 (PDB ID: 6slg) [48], and NR3C1 (PDB ID: 6dxk) [49]. As shown in **Table 3**  Docking results of core compounds and core targetsAKT1LuteolinKaempferolBeta-sitosterolIsorhamnetinStigmasterolIL-6MAPK1TP53DRD2NR3C1
Genes (38): HTR2C, SLC6A3, ADRA2A, SST, SOD1, MAOA, SLC6A2, APOE, TP53, PTEN, DRD1, MAOB, MAPK1, IL6, GRIA2, DRD3, IL10, GABRA1, COL1A1, MTOR, HTR3A, AKT1, DRD2, ADRA2C, CYP2B6, CHRM5, OPRM1, SLC6A4, TNF, ESR1, NOS1, NR3C1, CHRNA2, CRP, GSK3B, NR3C2, HTR2A, IGF1

Column: ECAM2021-5704578.nxml--Proteins
Genes (6): MAPK1, IL6, AKT1, NR3C1, TP53, DRD2
